Paper: PMC12534448
Gene lists read by software from the paper's tables and supplementary files (Rummagene). Names were converted to human gene symbols, whatever the organism studied; row order is not kept.

Column: 41598_2025_20436_MOESM1_ESM.docx-2-Gene_Name
Genes (14): CCL20, CSF2, THBD, IL4, CCL19, CCL18, CD209, ITGAX, GUSB, CD68, CCR7, CD1C, CD83, CCL21
